Gene lists read by software from the paper's tables and supplementary files (Rummagene). Names were converted to human gene symbols, whatever the organism studied; row order is not kept.

Genes (31): DOCK10, FGD3, ARHGAP25, BCR, SH3BP1, ITSN2, RALBP1, SOS1, ARHGAP45, ARHGAP4, ARHGAP10, DOCK7, DOCK11, OBSCN, PIK3R1, AKAP13, DOCK8, OCRL, ARHGAP6, DOCK9, ARAP1, FGD4, GMIP, ARHGAP18, BNIP2, MCF2L, ARHGAP15, DOCK5, DOCK2, INPP5B, KALRN
Column: fcvm-08-820945.nxml--Unnamed_2
Caption: express approximately 22 RhoGAPs and 27 RhoGEFs based on platelet proteomic analyses to date (**Table 1**)  Rho GTPase-activating proteins (RhoGAPs) and Rho guanine nucleotide exchange factors (RhoGEFs) expressed in human plateletsRho GTPase-activating protein 1ARHGAP18ARHGAP6HMHA1BNIP2ARAP1PIK3R1ARHGAP17INPP5BOPHN1MYO9BARHGAP4GMIPARHGAP25ARHGAP10ARHGAP21OCRLARHGAP15BCRRALBP1ARHGAP35SH3BP1ARHGEF7VAV1VAV3ARHGEF6FGD3KALRNARHGEF1ARHGEF2ITSN2ARHGEF12FGD4SOS1OBSCNMCF2LAKAP13ARHGEF10DOCK8DOCK5DOCK11DOCK10DOCK9DOCK7DOCK2DOCK1

Paper: PMC8770426
